Paper: PMC6467367 (part 3 of 3)
Source: Rummagene, which extracts columns of genes from supplementary tables. Genes are given as human symbols even where the study used another organism, and not in the table's order.

Column: pgen.1007739.s036.xls-Table_S14-Unnamed_1
Caption: MetaXcan gene-level results for visceral omentum adipose tissue in European-Americans.Lead results (p < 0.05) are shown. Note that Ensembl IDs obtained from MetaXcan are occasionally unavailable.(XLS)  Click here for additional data file
Genes (464): A3GALT2 ABCA7 ABCB8 ABCC3 ABHD3 ACOX3 ACSM6 ACTR1B ADAD2 ADAM11 ADCY4 ADCYAP1 ADGRF3 ADIPOR2 AFDN AGER AGO4 AKAP13 AKIRIN2 ALAD ALDH8A1 ALMS1 AMPD3 ANAPC13 ANKAR ANKRD27 ANKRD44 ANKRD54 ANO10 ANO5 AOAH AP1S3 AP3B2 APOL4 APOL5 ARAP1 ARHGAP9 ARL16 ARPC5 ATP6V1C1 B3GNT7 B4GALNT1 B4GALT1 BCO2 BGLAP BHMT BLCAP BMPR1A BPI BTNL3 BTNL8 BTNL9 C10orf88 C11orf21 C17orf107 C19orf84 C1orf216 C3orf62 C6orf120 CA4 CACNA1A CACTIN CACUL1 CAMK2G CAMSAP2 CASP7 CBLB CCDC102A CCDC17 CCDC57 CCHCR1 CCNI2 CD207 CDH24 CDON CEACAM19 CENPH CENPO CENPX CEP44 CEP63 CEP83 CHMP2B CHRNE CLEC1B CLEC4F CNN2 CNOT6L COA6 COG7 COL5A1 COL8A1 COMMD6 COX4I2 COXFA4L3 CPVL CRIPT CROCC CRTAC1 CTNNAL1 CTSB CYB561D2 CYB5D1 CYP11A1 CYP2D6 CYRIA DBF4B DDX42 DDX59 DDX6 DENND6B DEPP1 DESI1 DHFR2 DHRS7B DHRS7C DLGAP1 DNMBP DNPH1 DPYSL4 DR1 DRC8 DROSHA DUSP15 DYNC1LI2 EEF1AKMT3 EFCAB7 EFNB3 EIF2A EIF3CL EIF4E ELMO3 ENGASE ENTPD4 EPS15 ESPNL F2R FAM133B FAM161B FAM228B FAM86B1 FANCA FBXO39 FCER1G FCRLB FGFR3 FGGY FKRP FLCN FLRT3 FLT3 FMO3 FNDC10 FSBP FTSJ3 FYN GAA GANAB GAS7 GATD3 GCC2 GCN1 GFPT2 GFRA3 GJC3 GLB1L GLDN GM2A GNPAT GPC2 GPR137 GPR19 GPR88 GPX1 GPX3 GRIN3B GRPEL1 GTF2H2 GVQW3 GXYLT1 H2AC6 HADHB HDAC10 HDDC3 HERC1 HIBCH HLA-DPB1 HS3ST3A1 HSPG2 HTR1F HYI IBTK IER3 IFIT5 IFT43 IFT74 IKBIP IMMP1L IMPA1 ING5 IRF6 ITIH4 KBTBD12 KCNE3 KCNIP2 KCNK1 KGD4 KHDC1 KHK KLRB1 KMT2A KRT27 KRT72 LAMA1 LARGE2 LARS2 LGALS8 LIAT1 LIG3 LIMD1 LIN52 LINS1 LONP1 LRRC59 LSM7 LTA4H LY6G5B LYSMD4 M6PR MALT1 MAPK12 MAPK9 MFAP2 MFSD2A MKRN2 MPHOSPH6 MPRIP MR1 MRGBP MRGPRD MRM2 MRPL20 MRPL34 MRPL39 MSH5 MST1 MTG2 MTIF3 MYLK4 MYO7A MYOM1 MYORG N4BP2 NAGA NAV1 NDNF NDUFA7 NDUFS5 NEK4 NEMF NFATC1 NFYC NMB NOTCH4 NPIPA2 NPM1 NPRL3 NRIP3 NT5C2 NT5M NUDCD3 NUDT15 NUDT5 OBI1 OCEL1 OGFOD3 OLFML2A OPN3 OR52N1 OR7D2 OTOGL PAAF1 PACS1 PAPSS1 PCDHA7 PDCD1 PDCD4 PDCD6 PDE11A PDGFA PDK2 PEBP4 PERP PEX7 PHYH PIAS1 PIGC PIH1D1 PIKFYVE PLD2 PLEKHD1 PLPP2 PLTP PM20D1 POLR1A POLR1B PPA2 PPP1R36 PPP4R4 PPT1 PRDM15 PROCA1 PROX1 PRPH2 PRR11 PRSS57 PSMC5 PTGDR PTHLH PTPN14 RANGAP1 RASEF RBM18 RBP1 RC3H1 RFX7 RHBDF2 RHOF RIF1 RNF14 RNF180 RP1 RPH3AL RPL8 RPP21 RSPH14 RSPO4 RTEL1 RTN3 S1PR2 SACM1L SAP25 SCNN1G SDHC SERINC3 SFMBT1 SGCA SKA1 SLC22A5 SLC25A4 SLC26A5 SLC31A1 SLC39A11 SLC60A1 SLC61A1 SMIM19 SMPD4 SMU1 SND1 SNRPC SNX29 SNX31 SP140L SPATA7 SPDL1 SPECC1L SPIRE2 SPMIP8 SRGAP3 SRP14 SRRM1 STAG3 STARD10 STK33 SUSD1 SVBP TAF1C TAL2 TARS3 TAS2R4 TAS2R40 TBC1D9 TBKBP1 TDRD5 TDRKH TECTB TEN1 TEX264 TFCP2L1 TFPI TGFB1 THSD7B TIPARP TMC4 TMED6 TMEM128 TMEM129 TMEM17 TMEM176B TMEM230 TMEM45A TMEM52B TNKS2 TOM1L2 TOMM7 TP53 TPM2 TRABD2A TRIM73 TRPM2 TSFM TSLP TSNARE1 TSPAN15 TSPAN17 TSPAN33 TTC27 TVP23B UBA6 ULBP2 ULK3 UQCRB UTP15 VAPB VARS2 VASH1 VAV3 VMA12 VMO1 VPS37C WARS2 WBP4 WDR11 WDR18 WDR25 WWTR1 XRCC2 YWHAB ZBED4 ZFYVE9 ZMIZ2 ZNF211 ZNF232 ZNF235 ZNF25 ZNF347 ZNF37A ZNF391 ZNF404 ZNF414 ZNF43 ZNF439 ZNF443 ZNF493 ZNF550 ZNF664 ZNF701 ZNF708 ZNF713 ZNF772 ZNF773 ZNF829 ZNF83 ZNF853

Column: pgen.1007739.s036.xls-Table_S14-Unnamed_2
Genes (470): A3GALT2 ABCA7 ABCB8 ABCC3 ABHD3 ACOX3 ACSM6 ACTR1B ADAD2 ADAM11 ADCY4 ADCYAP1 ADGRF3 ADIPOR2 AFDN AGER AGO4 AKAP13 AKIRIN2 ALAD ALDH8A1 ALMS1 AMPD3 ANAPC13 ANKAR ANKRD27 ANKRD44 ANKRD54 ANO10 ANO5 AOAH AP1S3 AP3B2 APOL4 APOL5 ARAP1 ARHGAP9 ARL16 ARPC5 ATP6V1C1 B3GNT7 B4GALNT1 B4GALT1 BCO2 BGLAP BHMT BLCAP BMPR1A BPI BTNL3 BTNL8 BTNL9 C10orf88 C11orf21 C17orf107 C1orf216 C3orf62 C6orf120 CA4 CACNA1A CACTIN CACUL1 CAMK2G CAMSAP2 CASP7 CBLB CCDC102A CCDC163 CCDC17 CCDC57 CCHCR1 CCNI2 CD207 CDH24 CDON CEACAM19 CENPH CENPO CEP44 CEP63 CEP83 CHMP2B CHRNE CLEC1B CLEC4F CNN2 CNOT6L COA6 COG7 COL5A1 COL8A1 COMMD6 COX4I2 COXFA4L3 CPVL CRIPT CROCC CRTAC1 CTNNAL1 CTSB CYB561D2 CYB5D1 CYP11A1 CYP2D6 CYRIA DBF4B DDX42 DDX59 DDX6 DENND6B DEPP1 DESI1 DHFR2 DHRS7B DHRS7C DLGAP1 DNMBP DNPH1 DPYSL4 DR1 DRC8 DROSHA DUSP15 DYNC1LI2 EEF1AKMT3 EFCAB7 EFNB3 EIF2A EIF3CL EIF4E ELMO3 ENGASE ENTPD4 EPS15 ESPNL F2R FAM133B FAM161B FAM228B FAM86B1 FANCA FBXO39 FCER1G FCRLB FGFR3 FGGY FKRP FLCN FLRT3 FLT3 FMO3 FNDC10 FSBP FTSJ3 FYN GAA GANAB GAS7 GATD3 GCC2 GCN1 GFPT2 GFRA3 GGNBP2 GJC3 GLB1L GLDN GM2A GNPAT GPC2 GPR137 GPR19 GPR88 GPX1 GPX3 GRIN3B GRPEL1 GSTT1 GTF2H2 GXYLT1 H2AC6 HADHB HDAC10 HDDC3 HERC1 HIBCH HLA-DPB1 HS3ST3A1 HSPG2 HTR1F HYI IBTK IER3 IFIT5 IFT43 IFT74 IKBIP IMMP1L IMPA1 ING5 IRF6 ITIH4 KBTBD12 KCNE3 KCNIP2 KCNK1 KGD4 KHDC1 KHK KLRB1 KMT2A KRT27 KRT72 LAMA1 LARGE2 LARS2 LGALS8 LIAT1 LIG3 LIMD1 LIN52 LINS1 LONP1 LRRC59 LSM7 LTA4H LY6G5B LYSMD4 M6PR MALT1 MAPK12 MAPK9 MFAP2 MFSD2A MKRN2 MPHOSPH6 MPRIP MR1 MRC1 MRGBP MRGPRD MRM2 MRPL20 MRPL34 MRPL39 MSH5 MST1 MTG2 MTIF3 MYLK4 MYO7A MYOM1 MYORG N4BP2 NAGA NAV1 NDNF NDUFA7 NDUFS5 NEK4 NEMF NFATC1 NFYC NMB NOTCH4 NPIPA2 NPM1 NPRL3 NRIP3 NT5C2 NT5M NUDCD3 NUDT15 NUDT5 OBI1 OCEL1 OGFOD3 OLFML2A OPN3 OR52N1 OR7D2 OTOGL PAAF1 PACS1 PAPSS1 PCDHA7 PDCD1 PDCD4 PDCD6 PDE11A PDGFA PDK2 PEBP4 PERP PEX7 PHYH PIAS1 PIGC PIH1D1 PIKFYVE PLD2 PLEKHD1 PLPP2 PLTP PM20D1 POLR1A POLR1B POM121C PPA2 PPP1R36 PPP4R4 PPT1 PRDM15 PROCA1 PROX1 PRPH2 PRR11 PRSS57 PSMC5 PTGDR PTHLH PTPN14 RANGAP1 RASEF RBM18 RBP1 RC3H1 RCC1L RFLNA RFX7 RHBDF2 RHOF RIF1 RNF14 RNF180 RP1 RPH3AL RPL8 RPP21 RSPH14 RSPO4 RTEL1 RTN3 S1PR2 SACM1L SAP25 SCNN1G SDHC SERINC3 SFMBT1 SGCA SKA1 SLC22A5 SLC25A4 SLC26A5 SLC31A1 SLC39A11 SLC60A1 SLC61A1 SMIM19 SMPD4 SMU1 SND1 SNRPC SNX29 SNX31 SP140L SPATA7 SPDL1 SPECC1L SPIRE2 SPMIP8 SRGAP3 SRP14 SRRM1 STAG3 STARD10 STK33 SUSD1 SVBP TADA2A TAF1C TAL2 TARS3 TAS2R14 TAS2R4 TAS2R40 TBC1D9 TBKBP1 TDRD5 TDRKH TECTB TEN1 TEX264 TFCP2L1 TFPI TGFB1 THSD7B TIPARP TMC4 TMED6 TMEM128 TMEM129 TMEM17 TMEM176B TMEM230 TMEM45A TMEM52B TNKS2 TOM1L2 TOMM7 TP53 TPM2 TRABD2A TRIM73 TRPM2 TSFM TSLP TSNARE1 TSPAN15 TSPAN17 TSPAN33 TTC27 TVP23B UBA6 ULBP2 ULK3 UQCRB UTP15 VAPB VARS2 VASH1 VAV3 VMA12 VMO1 VPS37C WARS2 WBP4 WDR11 WDR18 WDR25 WWTR1 XRCC2 YWHAB ZBED4 ZFYVE9 ZMIZ2 ZNF211 ZNF232 ZNF235 ZNF25 ZNF347 ZNF37A ZNF391 ZNF404 ZNF414 ZNF43 ZNF439 ZNF443 ZNF493 ZNF550 ZNF664 ZNF701 ZNF708 ZNF713 ZNF772 ZNF773 ZNF829 ZNF83 ZNF853

Column: pgen.1007739.s033.xls-Table_S11-Unnamed_10
Caption: **S11 Table**  Top locus SNP (p < 1 x 10–6) eQTL evidence.Data were obtained from Fairfax et al. (monocytes), Geuvadis (LCLs), GTEx, Hao et al. (lung), Muther (adipose, LCLs, skin), Raj et al. (CD4, monocytes), Westra et al. (whole blood), and Zeller et al. (monocytes). “Locus Class” indicates “Discovery/Replication” for main analyses or “Combined meta-analysis” for regions not clearing initial discovery p-value thresholds (i.e. S7 Table loci).(XLS)  Click here for additional data file
Genes (26): ATP2A3 C17orf107 CAMTA2 CHRNE ENO3 HK1 IL18R1 IL18RAP IL1R1 IL33R KIF1C LRRC17 NUP88 PLD2 PPP4R1 PRKCE RAB31 RABEP1 RALBP1 RNF167 SLC26A5 SLC52A1 SLC67A2 SRBD1 USP6 ZNF232

Column: pgen.1007739.s039.xls-Table_S17-Unnamed_1
Caption: MetaXcan gene-level results for lung in European-Americans.Lead results (p < 0.05) are shown. Note that Ensembl IDs obtained from MetaXcan are occasionally unavailable.(XLS)  Click here for additional data file
Genes (729): A3GALT2 AASDH ABCB8 ABCB9 ABCC3 ABHD8 ACO2 ACOT4 ACOX3 ACTR1B ADAD2 ADAM19 ADAM33 ADAT2 ADCK1 ADCY5 ADCY7 ADCYAP1 ADGRF1 ADGRG1 ADGRL3 AFF3 AGER AHCTF1 AIF1 AKAP1 AKIP1 AKR1C2 AKR1C4 ALDH8A1 ALDH9A1 ALOX15 ALS2 AMDHD2 AMH AMY1B ANAPC13 ANGEL1 ANKFY1 ANKRD27 ANKRD54 ANO5 ANO7 AOAH AP3B2 APAF1 APEH AQP3 ARF4 ARHGAP12 ARHGAP9 ARHGEF16 ARHGEF39 ARID5B ARL16 ARPC5 ARPP19 ASAP3 ASCC1 ASCL5 ASIC3 ASPDH ATAD1 ATG10 AXIN1 B3GALT1 BABAM1 BAG4 BBS10 BCO2 BHLHE41 BICRA BIN1 BPGM BPI BPIFA1 BTN2A2 BTNL3 BTNL8 C11orf21 C11orf24 C17orf107 C1GALT1 C1orf122 C1orf216 C1orf50 C4A C6orf120 C6orf132 CACNA1S CACNG4 CALCA CAMTA2 CAPN12 CAPZA2 CATSPERZ CAVIN3 CBX8 CCDC134 CCDC18 CCDC188 CCDC57 CCDC88B CCHCR1 CCL26 CCT3 CD180 CD200 CD274 CD302 CDA CDC25B CDH13 CDRT15 CELA2B CELA3B CENPO CENPX CEP290 CER1 CFAP418 CFAP61 CHMP1A CHRFAM7A CHRNE CIAPIN1 CIC CILK1 CIMAP2 CLEC16A CLEC4D CLIC6 CLK4 CNTF CNTNAP3B COA6 COL28A1 COL8A2 COMMD2 COMTD1 COPB1 COPG2 COPS2 COQ6 COX20 COX4I2 CPVL CPZ CR2 CREM CRIP3 CRIPT CUL7 CXCL16 CYP21A2 CYP2B6 CYP2D6 CYP2U1 CYSRT1 CYTL1 DBF4B DBNDD1 DCSTAMP DCTN5 DCXR DDHD2 DEGS1 DENND11 DENND2B DEPTOR DGKB DHFR DHRS1 DIS3L DLGAP3 DNAH6 DNMBP DNPH1 DPY19L2 DPYD DR1 DRAM1 DUS3L DUSP15 DYNLL2 ECRG4 ECSIT EEF1AKMT3 EEPD1 EFCAB7 EIF2D EIF3I EIF4E2 EMC7 EMID1 ENPEP ENPP3 EPDR1 EPHA3 ERI1 ERICH4 ERLIN1 ERV3-1 ESPNL ETAA1 ETFRF1 ETV7 EVI5L F2RL1 FAM110A FAM161B FAM170B FAM216A FAM228B FAM43B FAXC FBXL7 FBXO5 FBXW10 FCRLA FDX1 FGF10 FGFRL1 FKBPL FKRP FKTN FLCN FMN2 FMO4 FOXRED2 FSIP2 FSTL4 FTSJ3 FXYD5 FZR1 GABPB2 GADD45GIP1 GALNT3 GAREM1 GATB GCC2 GCLC GDF9 GFER GIMAP8 GIPR GK5 GLYATL1 GNAI1 GNLY GOLGA8T GORAB GPR37 GPR39 GPR68 GPR75 GPR78 GRID2 GRK7 GSDME GSKIP GTF2A2 GTF2H2 GTPBP3 H1-7 H2AC11 H2BC18 H2BC21 HAPLN4 HAUS8 HAX1 HBG2 HDLBP HEMK1 HEMK2 HEXD HGH1 HIBCH HLA-DPB1 HLA-F HMBS HMGN3 HOXC5 HOXC8 HPS3 HSPB6 HSPG2 HYI ICMT IER3IP1 IFIT5 IFT74 IGFBP5 IHO1 IKBIP IL17RB IL17RD IL22RA1 IL33R INCA1 ING5 INIP IRF6 ITGA1 ITGA2 ITGAV ITIH4 IVD JUNB KANK4 KAT2B KAT8 KBTBD12 KCNAB2 KCNH4 KCNQ4 KCNS3 KDM4B KIF6 KLHL29 KPNA5 KRT23 LARS1 LEMD3 LGALS8 LHCGR LIAT1 LIN52 LOC400499 LONP1 LPAR3 LRMDA LRP2 LRPPRC LRRC20 LRRC55 LSG1 LSM7 LSP1 LTAP1 LTB4R LTB4R2 LY6G5C LYPD6B LYRM4 LYRM9 LZTR1 MACROH2A2 MAG MALRD1 MAP1S MAP9 MAPK15 MARVELD3 MAT1A MAVS MBP MCCC2 MCUB MED19 MED30 MEIS1 METAP1D METTL14 METTL2B METTL4 MEX3B MFAP2 MFF MGAM MGP MLC1 MNT MOB3C MPHOSPH6 MPV17 MPZL1 MROH1 MRPL34 MRPL38 MRPL48 MRPS23 MS4A7 MSH3 MSLN MT1G MUC4 MUSTN1 MXD3 MYCBPAP MYH2 MYL4 MYO15B MYO1H MYO3A MYOF NAAA NCK1 NDUFC1 NDUFS5 NEK4 NIFK NME3 NMRAL1 NMUR1 NNT NOTCH2 NOTCH4 NPIPA2 NPIPA9 NPIPB4 NR3C1 NT5M NTM NUDCD3 NUDT13 NUP133 NYAP1 OCEL1 OLIG2 OPN1SW OR7D2 ORM2 ORMDL3 OTUB1 OXER1 OXT P2RX6 PAAF1 PACC1 PACSIN3 PAEP PAIP1 PAIP2 PAPSS2 PARVA PAWR PCNT PCSK9 PDCD11 PDE3B PDE4C PDE4DIP PDK1 PDK2 PDP1 PELP1 PEMT PERP PHF10 PHLPP2 PIGC PIGK PIGQ PIKFYVE PIMREG PINLYP PKD2 PLEKHF1 PLXNA4 PM20D1 PNKD POC5 POFUT4 POLR1A POLR1B POLR2K POLR3C POMC PON1 POR POU5F1 PPP1R9A PRDM15 PRDX5 PRELID3A PRLR PROS1 PRPF6 PRPSAP1 PRR12 PRSS36 PSENEN PSMB6 PSMC5 PSORS1C2 PSPC1 PTK2B PTK7 PTRHD1 PXK QSER1 RAB6B RABAC1 RABEPK RABGGTA RABGGTB RAD50 RAMAC RAMP1 RAP2A RAPGEF1 RASGRP1 RBM11 RBM17 RBM43 RBM5 RCN1 RD3L RECQL RET RFX7 RGL4 RGS2 RHBDF2 RHOBTB1 RHOJ RIF1 RILP RNF130 RNF14 RNF150 RNF157 RNF24 RPA3 RPL8 RPP21 RPS27A RRAS2 RRP7A RSPH4A RTEL1 RUBCNL SAMD5 SAP30L SAXO6 SDF2 SDR39U1 SEC22A SFI1 SFTA2 SFXN3 SGSM1 SHB SHISA4 SIKE1 SIMC1 SLC20A2 SLC22A5 SLC25A12 SLC25A30 SLC26A6 SLC27A5 SLC30A2 SLC49A3 SLC9C2 SLFN12 SLN SMCR8 SMG9 SMIM11 SMIM19 SMIM2 SMO SMPD4 SMU1 SND1 SNRPB SNX11 SNX29 SOD1 SORL1 SPACA9 SPATA2L SPATA6L SPDL1 SPECC1 SPG7 SPNS2 SPP1 SPPL2A SPTBN1 SRD5A1 SRGAP3 SRI SS18L1 STAT4 STIMATE STING1 STOML1 SUCLG2 SUCO SV2A SVBP SYCE3 SYNGR2 SYPL2 SYT5 TACC3 TACO1 TAF2 TAS2R19 TAS2R4 TBKBP1 TCF21 TCN2 TDRD5 TEKTIP1 TESK2 TEX264 TEX44 TFDP1 THADA THBS3 TIAL1 TIMM10B TIPRL TK1 TKTL2 TMBIM4 TMC5 TMEM129 TMEM144 TMEM163 TMEM165 TMEM176B TMEM179B TMEM218 TMEM230 TMEM245 TMEM38B TMEM42 TMEM9B TMF1 TMIE TMT1A TNFRSF10A TNFRSF14 TNFRSF6B TNFSF12 TNIP1 TOM1L2 TOMM7 TOP1MT TOP3A TPD52L1 TRAK1 TRAM2 TRAP1 TRAPPC6B TRAT1 TREML1 TRIM17 TRIM31 TRIM65 TRMT61B TRPM2 TSEN2 TSFM TSPAN15 TSPAN8 TTC27 TTC39B TTI1 TUBB TULP4 TXN TXNRD2 TYK2 UBA6 UBALD2 UBAP2 UBE2G2 UBE2J2 UBQLNL UCP2 UGGT1 ULK3 UNC119B UPB1 UROD USP8 UTP3 VAPB VARS2 VAV3 VKORC1L1 VMA22 VN1R1 VWA5B1 WARS2 WDFY4 WDR11 WDR18 WDR25 XCL2 XRCC1 ZAP70 ZBTB38 ZC3H15 ZC3HC1 ZFAND2B ZMPSTE24 ZNF25 ZNF264 ZNF273 ZNF281 ZNF343 ZNF347 ZNF362 ZNF454 ZNF493 ZNF517 ZNF529 ZNF544 ZNF550 ZNF562 ZNF585B ZNF626 ZNF680 ZNF708 ZNF714 ZNF738 ZNF747 ZNF773 ZNF793 ZNF83 ZNF853 ZSCAN16

Column: pgen.1007739.s039.xls-Table_S17-Unnamed_2
Genes (742): A3GALT2 AASDH ABCB8 ABCB9 ABCC3 ABHD8 ACO2 ACOT4 ACOX3 ACTL10 ACTR1B ADAD2 ADAM19 ADAM33 ADAT2 ADCK1 ADCY5 ADCY7 ADCYAP1 ADGRF1 ADGRG1 ADGRL3 AFF3 AGAP4 AGER AHCTF1 AIF1 AKAP1 AKIP1 AKR1C2 AKR1C4 ALDH8A1 ALDH9A1 ALOX15 ALS2 AMDHD2 AMH AMY1B ANAPC13 ANGEL1 ANKFY1 ANKRD27 ANKRD54 ANO5 ANO7 AOAH AP3B2 APAF1 APEH AQP3 ARF4 ARHGAP12 ARHGAP9 ARHGEF16 ARHGEF39 ARID5B ARL16 ARPC5 ARPP19 ASAP3 ASCC1 ASCL5 ASIC3 ASPDH ATAD1 ATG10 AXIN1 B3GALT1 BABAM1 BAG4 BBS10 BCO2 BHLHE41 BICRA BIN1 BPGM BPI BPIFA1 BTBD8 BTN2A2 BTNL3 BTNL8 C11orf21 C11orf24 C17orf107 C1GALT1 C1orf122 C1orf216 C1orf50 C4A C6orf120 C6orf132 CACNA1S CACNG4 CALCA CAMTA2 CAPN12 CAPZA2 CATSPERQ CATSPERZ CAVIN3 CBX8 CCDC134 CCDC163 CCDC18 CCDC57 CCDC88B CCHCR1 CCL26 CCT3 CD180 CD200 CD274 CD302 CDA CDC25B CDH13 CDRT15 CELA2B CELA3B CENPO CEP290 CER1 CFAP418 CFAP61 CHMP1A CHRFAM7A CHRNE CIAPIN1 CIC CILK1 CIMAP2 CLEC16A CLEC4D CLIC6 CLK4 CNTF CNTNAP3B COA6 COL28A1 COL8A2 COMMD2 COMTD1 COPB1 COPG2 COPS2 COQ6 COX20 COX4I2 CPVL CPZ CR2 CREM CRIP3 CRIPT CUL7 CXCL16 CYP21A2 CYP2B6 CYP2D6 CYP2U1 CYSRT1 CYTL1 DBF4B DBNDD1 DCSTAMP DCTN5 DCXR DDHD2 DEGS1 DENND11 DENND2B DEPTOR DGKB DHFR DHRS1 DHRS11 DIS3L DLGAP3 DNAH6 DNMBP DNPH1 DPY19L2 DPYD DR1 DRAM1 DUS3L DUSP15 DYNLL2 ECRG4 ECSIT EEF1AKMT3 EEPD1 EFCAB7 EIF2D EIF3I EIF4E2 EMC7 EMID1 ENPEP ENPP3 EPDR1 EPHA3 ERI1 ERICH4 ERLIN1 ERV3-1 ESPNL ETAA1 ETFRF1 ETV7 EVI5L F2RL1 FAM110A FAM161B FAM170B FAM216A FAM228B FAM43B FAXC FBXL7 FBXO5 FBXW10 FCRLA FDX1 FGF10 FGFRL1 FKBPL FKRP FKTN FLCN FMN2 FMO4 FOXRED2 FSIP2 FSTL4 FTSJ3 FXYD5 FZR1 GABPB2 GADD45GIP1 GALNT3 GAREM1 GATB GCC2 GCLC GDF9 GFER GGNBP2 GIMAP8 GIPR GK5 GLYATL1 GNAI1 GNLY GOLGA6L9 GOLGA8T GORAB GPR37 GPR39 GPR68 GPR75 GPR78 GRID2 GRK7 GSDME GSKIP GTF2A2 GTF2H2 GTPBP3 H1-7 H2AC11 H2BC18 H2BC21 HAPLN4 HAUS8 HAX1 HBG2 HDLBP HEMK1 HEMK2 HEXD HGH1 HIBCH HLA-DPB1 HLA-F HMBS HMGN3 HOXC5 HOXC8 HPS3 HSPB6 HSPG2 HYI ICMT IER3IP1 IFIT5 IFT74 IGFBP5 IHO1 IKBIP IL17RB IL17RD IL22RA1 IL33R INCA1 ING5 INIP IRF6 ITGA1 ITGA2 ITGAV ITIH4 IVD JUNB KANK4 KAT2B KAT8 KBTBD12 KCNAB2 KCNH4 KCNQ4 KCNS3 KDM4B KIF6 KLHL29 KPNA5 KRT23 LARS1 LEMD3 LGALS8 LHCGR LIAT1 LIN52 LOC102724197 LONP1 LPAR3 LRMDA LRP2 LRPPRC LRRC20 LRRC55 LSG1 LSM7 LSP1 LTAP1 LTB4R LTB4R2 LY6G5C LYPD6B LYRM4 LYRM9 LZTR1 MACROH2A2 MAG MALRD1 MAP1S MAP9 MAPK15 MARVELD3 MAT1A MAVS MBP MCCC2 MCUB MED19 MED30 MEIS1 METAP1D METTL14 METTL2B METTL4 MEX3B MFAP2 MFF MGAM MGP MLC1 MNT MOB3C MPHOSPH6 MPV17 MPZL1 MROH1 MRPL34 MRPL38 MRPL48 MRPS21 MRPS23 MS4A7 MSH3 MSLN MT1G MUC4 MUSTN1 MXD3 MYCBPAP MYH2 MYL4 MYO15B MYO19 MYO1H MYO3A MYOF NAAA NCK1 NDUFC1 NDUFS5 NEK4 NIFK NME3 NMRAL1 NMUR1 NNT NOTCH2 NOTCH4 NPIPA2 NPIPB4 NR3C1 NT5M NTM NUDCD3 NUDT13 NUP133 NYAP1 OCEL1 OLIG2 OPN1SW OR7D2 ORM2 ORMDL3 OTUB1 OXER1 OXT P2RX6 PAAF1 PACC1 PACSIN3 PAEP PAIP1 PAIP2 PAPSS2 PARVA PAWR PCNT PCSK9 PDCD11 PDE3B PDE4C PDE4DIP PDK1 PDK2 PDP1 PELP1 PEMT PERP PHF10 PHLPP2 PIGC PIGK PIGQ PIKFYVE PIMREG PINLYP PKD2 PLEKHF1 PLXNA4 PM20D1 PNKD POC5 POFUT4 POLR1A POLR1B POLR2K POLR3C POM121C POMC PON1 POR POU5F1 PPP1R9A PRDM15 PRDX5 PRELID3A PRLR PROS1 PRPF6 PRPSAP1 PRR12 PRSS36 PSENEN PSMB6 PSMC5 PSORS1C2 PSPC1 PTK2B PTK7 PTRHD1 PXK QSER1 RAB6B RABAC1 RABEPK RABGGTA RABGGTB RAD50 RAMAC RAMP1 RAP2A RAPGEF1 RASGRP1 RBM11 RBM17 RBM43 RBM5 RCN1 RD3L RECQL RET RFX7 RGL4 RGS2 RHBDF2 RHOBTB1 RHOJ RIF1 RILP RNF130 RNF14 RNF150 RNF157 RNF24 RPA3 RPL8 RPP21 RPS27A RRAS2 RRP7A RSPH4A RTEL1 RUBCNL SAMD5 SAP30L SAXO6 SDF2 SDR39U1 SEC22A SFI1 SFTA2 SFXN3 SGSM1 SHB SHISA4 SIKE1 SIMC1 SLC20A2 SLC22A5 SLC25A12 SLC25A30 SLC26A6 SLC27A5 SLC30A2 SLC49A3 SLC9C2 SLFN12 SLN SMCR8 SMG9 SMIM11 SMIM19 SMIM2 SMO SMPD4 SMU1 SND1 SNRPB SNX11 SNX29 SOD1 SOD2 SORL1 SPACA9 SPATA2L SPATA6L SPDL1 SPECC1 SPG7 SPNS2 SPP1 SPPL2A SPTBN1 SRD5A1 SRGAP3 SRI SS18L1 STAT4 STIMATE STING1 STOML1 SUCLG2 SUCO SV2A SVBP SYCE3 SYNGR2 SYPL2 SYT5 TACC3 TACO1 TADA2A TAF2 TAS2R19 TAS2R4 TBC1D3F TBKBP1 TCF21 TCN2 TDRD5 TEKTIP1 TESK2 TEX264 TEX44 TFDP1 THADA THBS3 TIAL1 TIMM10B TIPRL TK1 TKTL2 TMBIM4 TMC5 TMEM129 TMEM144 TMEM163 TMEM165 TMEM176B TMEM179B TMEM218 TMEM230 TMEM245 TMEM38B TMEM42 TMEM9B TMF1 TMIE TMT1A TNFRSF10A TNFRSF14 TNFRSF6B TNFSF12 TNIP1 TOM1L2 TOMM7 TOP1MT TOP3A TPD52L1 TRAK1 TRAM2 TRAP1 TRAPPC6B TRAT1 TREML1 TRIM17 TRIM31 TRIM65 TRMT61B TRPM2 TSEN2 TSFM TSPAN15 TSPAN8 TTC27 TTC39B TTI1 TUBB TULP4 TXN TXNRD2 TYK2 UBA6 UBALD2 UBAP2 UBE2G2 UBE2J2 UBQLNL UCP2 UGGT1 ULK3 UNC119B UPB1 UROD USP8 UTP3 VAPB VARS2 VAV3 VKORC1L1 VMA22 VN1R1 VWA5B1 WARS2 WDFY4 WDR11 WDR18 WDR25 XCL2 XRCC1 ZAP70 ZBTB38 ZC3H15 ZC3HC1 ZFAND2B ZMPSTE24 ZNF117 ZNF25 ZNF264 ZNF273 ZNF281 ZNF343 ZNF347 ZNF362 ZNF454 ZNF493 ZNF517 ZNF529 ZNF544 ZNF550 ZNF562 ZNF585B ZNF626 ZNF680 ZNF708 ZNF714 ZNF738 ZNF747 ZNF773 ZNF793 ZNF83 ZNF853 ZNHIT3 ZSCAN16
